Gene lists read by software from the paper's tables and supplementary files (Rummagene). Names were converted to human gene symbols, whatever the organism studied; row order is not kept.

Genes (2256): PDE6B TTC29 MAB21L2 PIWIL4 PRELP NRCAM CNKSR2 HIP1R C6orf141 COPZ2 LGALS3BP RAP2B PCK2 NHS TMEM132B DEPP1 TET1 FAM20C SOD3 TPK1 KCNG3 FSHR ALDH3B1 SYT10 HERPUD1 BMP7 ZMAT1 AKAP1 PIK3CG CD274 GJB2 PTGES COL16A1 GABRB3 GALR2 ADCY9 STEAP3 SERPINB9 SLC28A3 KISS1 ABLIM3 ZNF737 VWA3A ARHGEF28 DRP2 ASCL1 TERT GUCY1A1 ABCB6 FXN FRMD3 TMEM217 F2RL2 MEST DBP ASB9 NRIP1 DSCAM CHRNA5 SLCO2B1 POFUT2 UPK1B METTL25B LSR C1orf94 SPRY2 ITGAX COL3A1 CST5 PLEKHG7 GPM6B MXRA5 RSPO3 DNAH2 MYO7B B3GNT3 LRRC32 RAP1GAP2 ESYT3 OXTR NTNG1 SCHIP1 SYVN1 CDH5 PDGFD RAB15 COL21A1 CCDC80 ERVH48-1 TMEM156 MINDY4 RBM24 TMEM131L ZNF385B BLK PIEZO2 KCNK2 CDH20 CRABP1 SFRP2 LAMA4 TBC1D8B CCDC110 ENOX1 CPA1 TAGLN3 NPBWR1 LHCGR PLCXD3 APCDD1L ARHGEF37 IFITM1 CCDC88B WNT10A GPRIN1 MAMLD1 PMAIP1 MBOAT1 CHGB ASRGL1 FRMD4A TOX NKAIN1 SLITRK2 DOCK10 FGFR2 GALR3 RIC3 RLN2 SLIT2 RHAG PTPRK TMEM225B FAM50B SLC20A2 EPHX4 LRRC4 ARHGDIB WNT5B SLC1A6 STAP2 CPNE4 CRLF1 KCNK3 ZNF235 PROX1 CCDC194 MGARP OVOL1 BBOF1 CGB7 ITGA7 GRB7 ETS1 KIAA1217 MPZL2 PPP1R1C ATCAY ARHGAP27 MYO16 DPY19L2 GLIPR1 C5AR1 PCNX2 SCN9A PANX2 GPC4 WDR4 MYL4 SCG2 NOX3 PRKCQ SOX9 ALDH1A3 DNALI1 KIT SYT6 MACIR GPC3 RCL1 IRX3 SPTBN2 CXCL14 ARHGEF25 FSD1L CRELD1 PALM2AKAP2 WIPF3 RASGRP3 FUT5 GUCY2D ADAMTS5 KCNE1 ABHD12B CLDN4 CTSL INSC IQCN KAZALD1 ODAD2 HYPK MAEL TFAP2C FAM124A GDPD2 GDAP1 PKDCC STAT2 IL12A PDPN WNT9B LMX1B MT2A C20orf202 RIPK4 LRRC8B ZNF195 CORO2B ECM2 KCNJ15 TVP23C-CDRT4 PHYHIP ALOXE3 SLC9A2 ADCY4 ST8SIA6 CTPS1 CYS1 BRINP1 WSCD1 PLAAT3 GOLGA8Q HOXC5 RGMA GOLGA2 TEX15 PHF1 RNF112 CLDN9 NME1 CCDC9 EXOC3L2 TIE1 GGT1 GSTT2B SACK1F DHCR7 FLT3LG PTPN3 AQP3 RHOB B3GNT7 AKR1B15 A2M HTR1D TBX6 CHRNE DAPK2 SULT1C2 C20orf144 NANOGP8 ABCC6 PDZD4 RNF32 TRPV3 AKAP19 CPM TMEM200C GREP1 ATP8A1 ITIH2 PTPRR KDELR3 SLC25A42 ARHGEF19 PTH1R PHOSPHO1 DOC2A ARTN BICDL2 ITGA2B NRG3 SLC2A12 GCH1 GPRIN2 SLC5A9 DDX60 MICALL1 SAXO4 GRM4 PPFIBP2 IQGAP2 AQP1 CCL4 UCN CTSC SYT14 TYMP MC5R SLC39A2 OCIAD2 PRUNE2 SNTG2 PALM3 BTN3A1 ZSCAN4 PAWR IL13RA2 CCNE2 IL6R UBE2D4 MRAP2 LIFR NALCN CLIC3 GBX2 ZNF365 ADCYAP1R1 GPR137B TRIM67 SBSPON GAP43 PIK3CD CSRP1 CITED4 SCNN1D ABTB3 SLC30A2 ADGRV1 HOMER2 SEMA7A KLHDC7B GPR153 ADAMTS9 ANKRD24 AFAP1L1 CLDN6 EYA4 SPAG1 PCDH9 INSYN2B INAVA PLEKHB1 PTN FGFR3 CDHR1 IL1A ITGB5 MPP7 SLITRK6 NCMAP RXFP1 CCDC74A RCN3 TANC2 AKR1C2 PCDHB7 SPON1 KCNQ2 MMP1 GP5 GAS7 GALNT3 CD4 CLEC2B PARD6B CALCR KCNN3 TM4SF1 CELF2 MYEOV RASAL1 DNAJC22 TMSB15B KLHL4 GRHL1 GP6 P4HA1 KLHL33 RNF182 PRIM1 BTNL9 NRXN3 DSCAML1 LIN28A ZNF66 PAQR4 TACSTD2 TTC39A LPCAT2 SP5 TCEA3 BACH2 DLX2 CCDC184 LYPD5 CRB3 SLC27A2 PDGFC PARM1 WNT10B AHR TMPRSS11E RALYL EPHB6 KIF26B SLN COL5A1 AMN ENTPD2 KLF2 IL3RA CCDC198 CRYBG1 RAB20 STRA6 SEMA5A MMP10 MMP17 PRKCH DYSF PLP1 ENKUR CCDC63 FAAH2 NRGN CACNG4 LDLR AK7 ATP2C2 GJA5 MYO15A DENND1A LRATD1 UTP14A ANKRD29 ANO1 TGFBR3 BSPRY CST6 HCRTR1 RSPO2 PLXNC1 DACH1 ALOX5AP SEPTIN4 CXCL1 FERMT1 SHROOM3 POLR1F GDPD3 SLC2A14 SLC22A17 SLC34A2 ASB15 FAM131B VASH2 C1QTNF1 MFSD6 IFITM10 KIF25 PSG4 CDCP1 COBL ZDHHC22 ODAPH COL8A2 LTB FMN1 ZNF165 NEGR1 TMEM229B PMEPA1 NPTXR ST8SIA5 HSPA5 COL6A3 P2RY1 IGIP CYP2E1 FAM24B KCNH1 NBEA PRR15 SLC43A3 WNK2 PCDHB3 PTX3 CPT1B TRDMT1 ZNF215 CBFA2T3 SNCB WFDC2 DMRTA1 ASPNAT NME5 GLIPR1L1 GATA5 S1PR5 PGBD5 IGSF6 RHOJ INMT ATOH8 BNC2 SLC17A9 CNTNAP3B IL17RD CPXM2 MAP7 NECTIN4 PRRT2 ART4 SFN FADS2 HDAC9 PDZD2 RPS6KL1 C1orf210 IL4I1 FAR2 TMOD4 TMEM31 IGFBP5 NMU STON1-GTF2A1L FHOD3 H3Y1 DDIT4L PSG5 HECW2 COL15A1 HECW1 STON2 F7 NTN4 BET1L SOX6 DAB2 SH3TC2 STEAP1 SHISA9 CENPVL3 TRIM49C ACAP1 ADAM33 CIMAP1B PRRG3 PGAP4 SUSD2 KANK3 RAB3C XIRP1 CXCL11 APOBEC3D EDARADD IER3 ITGB4 KLHL30 TNFRSF10D ANKEF1 RUNDC3A LST1 ALDH6A1 SNX31 PLA2G2F RASGRF1 C13orf42 TMEM233 FA2H FAM167A PNMA2 SYTL2 LDHD RAB4B CLMB LRAT OTULINL WFDC1 NMRK2 IGFBPL1 ENPP4 RHOV DLX6 ABCA13 LRRN1 ZIC3 CNTN3 GRIP1 HMGCS1 UCN2 GRIN2A PAX6 CCNB3 CLEC1B GJD3 ANKRD18A TNFRSF9 SYBU CNTNAP2 SLC6A20 MST1R SNORC MAGEA4 MGAT5B LSMEM1 IGSF9 TTR TFAP2A CPVL IL1R1 SNCA SLC4A4 TAF11L11 ACTN3 SLC7A3 RFLNB MEF2C BMPR1B SNTB1 STYK1 PCDHA13 CNTN5 SPMIP5 RERG RUNX3 SLC4A11 FBLIM1 REEP1 EPB41L3 SEMA4A MARCHF4 ERC2 PYCR1 RASSF2 STON1 GRID2 ADGRL4 HID1 H4C8 BCO2 FAT3 TMEM151A ADGRG1 DLX1 TRPC4 PRKCA DENND1C COL17A1 CNTNAP3C NPY2R FOXF2 POPDC3 AUTS2 TBXA2R CLDN11 CFAP58 CACNG6 GABBR2 NRK ADAMTS14 CCDC9B BMAL1 GBP2 WNT11 ALPK1 PER3 NLRC4 FGFBP2 HOXC6 ABCD2 KLRD1 PPM1L SLC22A5 ALOX5 ABO CARMIL3 NPC1L1 STAC IVL IGSF10 XKR7 PCP4 ANO7 EMB SOX5 F2R IFIT1 ACACB OLR1 ACRBP BRIP1 NTN5 GSAP AMOT TSLP INHBE GSTM1 GRIN2C TAC3 TNFRSF10C NOTCH2NLB UGT8 ACTBL2 RASL10A STX11 AP1M2 MUC16 ERICH5 FAM184A SLC8A1 TEK COL1A1 PTGER4 IFNL4 NIPAL4 EPHA1 FBXO24 LCN1 PHLDA1 OCLN SPMIP9 INPP4B RAB9B PLXNA4 RASSF9 MCM10 GABRG3 SVEP1 FRZB EMILIN3 NRG1 TAS2R20 ZCCHC18 TMEM178B STC1 NLGN4X PEX5L EMP1 GALNT6 KRT81 CNTN2 PTCHD1 SNAP25 AGPAT4 B3GAT1 SLCO2A1 KCNAB3 MAL2 RNF175 AMER2 SEPTIN5 ERFL FCMR ANGPT2 SPP1 MPV17L LFNG RAB37 CEMIP CDS1 SLC16A10 TRABD2B OBP2A APOL3 GAL3ST2 BOP1 CCDC85A CGN HAND1 LTBP2 PKHD1 DRD1 CAMSAP3 MYLK PRSS53 INAFM1 HS3ST3B1 CXCR4 GSDMB FLG2 TMEFF1 TBX3 CDHR5 RYR2 CXCL16 TRIM49 C3orf52 ISL1 HOXC9 KIAA1549L DKK2 STEAP2 GALR1 HOXC4 TFCP2L1 TRIM43 ZNF135 CREB3L1 ANGPTL2 LCP1 HGF STC2 SLC31A1 SLC44A3 GPR19 CROT ZNF718 ITGB3 LRRN2 OSR2 MARVELD2 CCDC33 APBA2 CDKN1B MATN2 SMAD6 ALOX15 IFNLR1 ZNF844 ACVRL1 CDO1 LPAR4 ANKRD37 NR2F2 LPAR6 FLT1 PTGER2 SCD5 MYOM3 APBA1 PCED1B AKR1C1 NOVA2 HRK ARHGAP8 RIMS2 ADAMTS4 PCSK4 ELMO1 ALPL POP1 GRHL3 CALHM2 MYBPH FLOT1 TSPAN8 DOK3 FGF19 PPFIA3 DCN NHERF1 CEACAM1 PIK3C2G PCOLCE TSPAN15 CTNNA2 ABRACL PREX2 KIF1A ABCB4 SLC6A9 NT5E HUNK SYNDIG1 IRF6 AGBL1 CLCNKB B3GALT4 G0S2 DGKI NRIP3 ERG MCTP1 KCNK10 FAM163B OPRL1 PURG CAV1 PPP1R14C SLC37A2 KCNS2 KCNN4 PGCKA1 SLC25A35 MORC4 RGS7 NKX1-2 SH3GL2 SPSB4 GRPR IL6 ZNF879 GDF2 MYL10 EFNA5 PITX1 PRRG4 PKD1L2 SLC67A1 STAR TBX15 ITPR3 C11orf96 GRAMD2B LINGO2 REXO5 MARS2 AK5 NES RRS1 LAD1 SYNPR DPYSL4 ADGRF5 SFRP1 ADAMTSL2 SEMA3B UBA7 CAMK1G KLRF1 VOPP1 MYRF KCNJ2 SCGB3A2 SDC1 ANKFN1 SH3GL3 BCL3 NFE2L3 PRRT1 SH2D5 TLCD3B NETO1 ARL4D OAS1 ACER2 CNTNAP3 FOSL1 BARX2 INSIG1 SETDB2 MATN1 ASPG DCC ADCY8 RASEF SYT16 FBP1 UNC13C CDHR3 TSPAN2 PPP1R1A FZD5 SMIM38 F2RL1 TUNAR DUOX2 TMEFF2 ADAMTS16 TFPI2 HPD BCL2 MBP PAMR1 EMX2 DOK4 ATP8B3 PAPLN ADD2 CCDC74B LAMP5 VSIG10L EBF1 KDM4E TAC1 RGS1 TRIM9 GPR180 GAS1 GPR87 DNAH5 USP44 TNF PDE4DIP CD300H TFEC PTGS1 AP1S2 NDUFV2 SOWAHB CAMK4 P2RY6 F13A1 DDIT3 VCAN NEK10 ANK1 PPP1R9A NEXN TM4SF18 TXK SQOR LRIG3 LOC102724560 SLCO4C1 MMP9 STARD4 CLIC5 TSHZ1 ESAM PRR9 EYA1 KDF1 SULT2B1 TSPOAP1 ZMYND10 RTKN2 B4GALNT1 ZFP57 ARL17B SPARC CD8A CMYA5 SPNS2 NME8 PROKR2 MAP7D2 HSF4 RNASEL NDRG2 MAB21L4 MAMDC2 IGSF9B HAPLN2 MYOCD COL20A1 NCKAP5 HSPA4L ULBP1 CST1 LAMC2 CPNE5 DHFR ST14 NOX4 ZNF37A SCO2 CASZ1 TMEM35A SYT7 PRDM14 IFFO2 RFPL4A PRPH2 OTUD7A AP3B2 PLAU GINS3 MANEAL FGB KCNQ3 SAMD10 PRSS35 CLDN10 SCIN SNAI2 SLC6A1 FLT4 SBK2 SYNE3 LGALS3 TMEM139 DUSP5 PPP1R3C DCST2 PRSS27 FSTL5 FUT3 THY1 NOL4 PIWIL2 PPP4R4 MAGEL2 MOB3C HCN4 TMEM88 WNT2 NPM2 VRTN FOXL1 MAGEH1 ACTL10 BAMBI PTPRB ACTA1 FOXD4L4 KIF5C RGS13 ANGPTL7 PPARA DNAAF4 PAX3 MAP1LC3C ABCA12 GNG2 CLCNKA AADACL3 SERPINH1 IL31RA DTX3 ADGRB1 KIAA1755 RCBTB2 MUC19 ACKR3 ERBB4 SLC23A2 MCUB DTWD2 MYH7B KLF7 F10 GLRB ZNF630 PMEL TLE6 H3Y2 NDRG3 ENHO SEMA6D LRP11 TMEM272 CAPN3 MTARC1 FAM13C TNFRSF8 MUC4 TMEM100 SEMA6A EPHB1 PCDH10 CHI3L1 LMCD1 PLK2 OPLAH RIMBP3 FOXP1 CHST5 MFAP3L TSPAN1 FGF12 HOXB3 SOX7 BORCS7 ANKRD1 NFE2 HOXB4 CRB2 CLDN7 KIZ PZP S100A16 ZCCHC24 B3GNT9 ELOVL7 TAF11L12 MAP4K1 GALNT15 EDN1 ICOSLG LGALS9 PITX2 NRTN ATF7IP2 TIMP4 TOX2 CMKLR2 SERINC2 GATM FRMPD3 LCNL1 TMEM141 GRIK5 ME3 REM2 NKX3-2 THRB TSSK6 TNNT2 OR2I1 RYR1 PLIN1 LRRC3B SLC27A6 CYP26A1 LRRC1 INSM1 UNC5CL AKR1B10 NABP1 HSPB6 CA2 MEOX1 TRPV2 IQSEC3 GABRA5 ZNF345 SLC4A8 HDAC4 EXO1 PIP5K1B STAMBPL1 TMEM130 NPNT KLRG2 ANKRD63 HHLA1 PACSIN1 TLR6 CDKN1C LIMCH1 ADAMTSL1 CSMD3 SLC10A7 P3H4 SUGCT ENPP5 DOCK3 ASPHD2 ST8SIA4 CFB IGFL4 HAS3 ANO2 GSTA1 NPIPB6 SYK AVPR1A TIAM1 ADCY2 ADRB2 LHX1 MECOM FAS DCX NAALAD2 NAV3 BCAN L3MBTL4 CLDND2 DLK1 GPAT3 HOXA6 ILDR1 SYNPO2 ALDOC VSTM1 MEX3A FAM78B RBP5 CABLES1 COXFA4L2 PSD PLEK2 VAT1L ERVMER34-1 ST6GALNAC3 ABCA3 CDH6 SLC50A1 STAG3 ATP1A2 LIPH TRPC6 TBX4 GATA3 CPZ TRPM2 MATK CCNJL COXFA4L3 VWF GPR27 ATP8B1 ARHGAP26 LAPTM5 NGFR CLDN1 DOCK8 VIPR1 AMPH CAMK2A HSPA2 TMEM269 ADARB2 CCKBR GABRA3 ACSS1 TMEM167B FMOD LRRN3 PTAFR HPGD ZFPM2 ST6GALNAC2 PTK2B RTP1 MYO15B CYFIP2 SVIL KRT15 UAP1L1 TUBE1 APOBEC3G DSG3 FAM174B FBXO4 ARHGAP20 PODXL2 MPP4 SEMA4C APOBEC3F ASB2 LRCH2 MATN3 MBNL3 C1orf115 EDNRA LAMB3 CD101 KLHL14 ANXA8 VSTM2L FOXL2NB KCNS1 CDH1 GPR20 SLC52A1 SFTPD ENC1 ESRP1 FGF13 LUM POU6F1 SLC45A1 CCDC86 EOMES DCLK1 DENND2D PLA2G7 LAT2 MYLIP IFIT2 SH3KBP1 MGAT3 PCDH1 SMPDL3B ENTPD3 PDGFRB DPYD TFAP2B ILDR2 GFRA3 POLR1G NCEH1 FKBP1A ANG HAND2 PLA2G4F TEX9 EPOR SUSD3 C1R CD163L1 SH3BGRL2 PPIP5K1 PABPC4L ZNF625 DRD2 ACOT11 PDE4A PNMA5 IRX4 CRYBG2 MAP2 TMEM40 ZNF780B SCEL TNFSF15 GUCY1A2 STRC ZNF582 MCHR1 PPP1R16B CDK20 GRIA4 WDR17 FGF1 TMEM108 DBNDD1 SHISAL1 ZNF793 ACKR1 SP140 TRIM58 PRX HNF4G PIERCE2 CSF2RB LMTK1 KLHL3 B3GALT1 KCNH5 GFI1 MINAR1 NR5A2 CYP51A1 CCN2 CRPPA ESRP2 SGK1 RCAN2 COL24A1 DRAXIN PRSS12 RGS4 SLC11A1 XDH ITPRID1 DPYSL5 AIF1L SHH HES2 MYCT1 SOX2 TRHDE ADGRA2 NNAT EPCAM TLR4 CH25H SERAC1 HOXD4 PLAUR ZBTB7C KRTAP5-1 PPP1R36 TCEAL5 BCHE HRNR IL17REL PHF24 NXPH2 GGT5 ALDH1B1 ZNF112 CACNA1I CLCF1 MSC C16orf54 TUBA4A MYO5C MCAM CA3 BCL2L1 MYO5B CYP1A1 CELF5 NPFFR2 ARRDC4 CLIC6 SLAMF7 SERTAD4 NFIB CYP7B1 APOC1 PROM2 CATSPER2 HHIP HPCA TGFA CCDC160 ISLR CDH4 STK33 RNF157 TMEM45A LTBR FBLN2 CHAC2 ID2 SPRY1 FRRS1L MCOLN2 DPPA4 OVCH2 NUAK2 KLF4 CFAP69 ASIC4 PITPNC1 NKX2-5 LMTK3 SPANXB1 SEMA4D NID2 DYNLT5 PAK3 MARVELD3 ARG2 CKMT1B NKPD1 EGFL6 FAM221A FRY RBP7 TMEM170B SAMD11 NANOG ATP1B1 APOL2 OGDHL CORO1A TCF21 IRX1 STIMATE-MUSTN1 GALNT17 GLIS3 ADAM12 SHC3 HSD11B1 SLC2A10 AOX1 MAP3K5 LTK CNIH2 UNC5B LRRC4C VCAM1 PSD2 OTOGL EXTL1 STYXL2 DAB1 HNMT UBAP1L RHCE ARVCF NFASC BDKRB2 PAX7 APBB3 MEGF10 ITPR1 SBSN ZNF367 KANK1 ACOT1 SEC24D ADAMTS15 CYP4F2 GSTT2 RGN GUCY1B1 OPCML C17orf107 UFL1 ITGA9 CACNA1F PRSS22 ZNF397 DDR2 APLN CKM MCOLN3 GRM8 BEND4 DUSP6 POU2F2 LNX1 TMEM200B ROR1 PLS1 CD200 ASIC3 HLA-G RSPH9 NKX2-3 STOX2 CYP4F3 CGNL1 SYNGR3 TCAP CISH E2F7 CCSER1 CLCN6 RAB42 CPED1 UVSSA IRS4 SLC35F1 TRIM49D1 PHGDH LYPD6B TSPAN11 RNF43 INPP5F LIMA1 FILIP1L PSD4 GRHL2 ID4 DCDC2 GRID1 SERPINB7 LMAN1 FSTL3 SLC5A7 PLXDC2 TCF15 FBXO41 CYGB CXCR5 GNAZ SLC25A53 ST6GALNAC5 RIMS4 FAM110C LTBP4 MASP1 SLC24A4 COLEC12 MYO7A DHDH SCN5A FAM20A MYL3 SQLE ENPP2 TENT5C RNF227 RNF128 ZNF467 ITGB8 ACTG2 SCN4B SLC16A6 RGL3 DNAJB9 CXCL5 EBF4 ZNF33B TNFRSF11B DAPP1 NUP210 RCAN1 AJM1 SCRG1 PDCD1LG2 TLCD2 CCL3 PTHLH IGFN1 SMTNL2 GPR50 TBX20 ELAC1 SLC12A8 KCNJ6 BDKRB1 CIDEA DKK1 F3 C1orf116 ZNF641 RASSF10 FOXC2 MVD FOXI3 HOXB5 OSR1 IL6ST LRFN1 RIPK3 CLEC12A ADAMTS2 SLC16A9 GPR4 TMEM63C CCDC88C AOC3 XRCC2 NTN1 LMO3 ZBED6 OBP2B DNAAF19 SBK1 HS3ST2 NCALD STXBP6 HOXB2 PENK FABP4 SPAG4 IL1RAPL1 GPX3 MIMS2 CHRD SCD ACOXL CYP27C1 HMOX1 EGFLAM SIX3 KCTD12 PDP1 FHIP1A IL15RA ARHGAP31 LRP2BP CAMKV PHACTR3 IRX2 MMP24 ESM1 KLF15 ENG TBC1D26 HEPH KCND3 PCDH19 CDC50B QNG1 C1S CFAP57 CYB5R2 CUL7 PDGFRA ISM1 SYT1 PADI2 EDNRB ZNF493 CLXN HOXB7 HBEGF FAM167B ADORA2A HBZ SCG3 RPRM ZMYND15 NEFL LHX5 FBXO32 TTBK1 WNT7A GBP4 KSR2 GHR C5orf46 TM6SF1 BICC1 ZFHX2 PPFIA4 ZNF175 PPME1 CHDH MUC12 DUOXA2 ADAMTSL3 S100A9 EVA1A SYNPO VWCE DBH NTS CNR1 CHSY1 ANPEP TRIM55 MAGED4 CRACDL S100A1 FMN2 MAMSTR EPB41L4B IGF2 SLFNL1 ERBB3 IL24 TSGA10 SH2D3C ARK2C KIRREL3 FREM1 LHX6 PHETA2 MYO18B KRT7 RUBCNL GPM6A UNC5D TRIM54 GPR160 SCN2A TINAGL1 CYRIA GCNT1 TRIM43B FILIP1 COL8A1 NEU4 NEURL1 LYPD1 GPR78 KIF26A ZSCAN16 SMIM10L2A RUNX1 TMPRSS2 NEFM GLB1L3 EXOC6 MAP3K15 HLA-DPB1 EMP2 PXK PADI1 EFHC2 THBS1 EBP LPL IL4R SLC18A3 HOPX ST6GAL2 NETO2 RASL11B TENM2 THSD4 POU5F1 TRIM7 NCAM2 CDKN2C DNHD1 TNNT1 ZFHX4 B4GALNT2 ZBED2 SLC27A3 PRKAR2B FRMD1 GARIN1B COBLL1 SPOCD1 USP54 GRIN2B FLG CFAP95 NLRP12 PTPRH ADAM32 JPH1 KCNF1 SLC25A21 AGER EPPK1 NPAS4 MYLK3 FGA SPRY4 PRR16 EFCAB12 PLPP4 STARD8 NKD2 LAMA2 OTX2 EPOP KCTD16 ZIC5 GJB3 TEX52 TAPBPL SCT MFAP4 NTN3 IL10RA MYPN SCARF1 ATP7B FGF10 FGD5 TCHH ADCY1 SLITRK5 GRIA1 TRIB2 CHML TNFRSF11A NELL2 SAMD14 PRKAA2 PIK3R3 EPHA7 MAPK4 ALDH1L2 LUZP2 CUX2 GSX2 RASGEF1B TSPAN7 CCDC81 RPP25 SERPINB1 FOXC1 GARIN1A APOBR FHDC1 CREB5 GNG3 LIN7B SEPTIN3 MSMO1 COL5A2 IGFBP4 TF CTH CCM2L L1TD1 CA8 GPNMB HSPA1A TRNP1 GJD2 ACP3 PLCXD2 PNMA8C DOCK4 SELPLG SCN3B DPP4 PLEKHG1 ROBO4 PLEKHA7 DEGS2 PIK3AP1 PRDM8 HEY2 CD300E HOXB8 FAM222A WNK4 THSD7A SOX3 PDE1C RTN4RL1 WNT9A NALF2 ELF3 PLAAT5 HOXC10 CATSPERG ZMAT4 MYH14 OGFRL1 LRRC8A RFPL4B CACNA2D3 TGFBR1 CLDN19 HOXC8 C6orf15 TRIM64B HTR7 KITLG CRISPLD2 FRMD5 GALNT12 SVIP VWDE P2RX6 SECTM1 PPIC CCDC148 VSIG2 MCEE SPRY3 COL2A1 MTCL3 SOX10 C1QTNF12 SH3TC1 GREM2 FOXD3 VTN SAMD3 NDNF COX6B2 FADS1 RIPPLY3 HAAO TBX1 VSNL1 NR2F1 GIPR RAB25 CALD1 KLHL31 P4HA2 GLDC SLC2A3 CCDC60 RAB6B RIPOR2 HR SERPINE1 IKZF1 ODC1 PDLIM3 AARS1 GAD1 IGDCC4 RIN3 CEACAM21 YPEL1 ARFGEF3 SPHK1 RBM38 VARS2 FXYD6 PXDNL CRHBP SLC40A1 PREX1 SOX21 SYT9 RNF144B RIPOR3 ITGB6 GRB14 TRANK1 SOX14 TJP3 ADAMTS20 NOD1 GATA6 GPR141 ZNF789 PTGDS CYP2C8 MREG GCSAM REPS2 RTN1 CNTN1 FKBP1C VEPH1 FAM178B AQP11 VSIG10 PRDM1 PRDM6 GNA14 TNS4 KCTD1 MPZL3 LOC114841035 FHL2 SLC35F3 FAXC BNIPL PPARGC1A NFIX PAN2 CADM4 KLF9 EYA2 ADORA1 ZSCAN10 NUCB1 POU5F1B ZYX MOB3B DRD4 MST1 NECAB1 TMPRSS6 YIPF2 KRT80 KHDRBS3 SPON2 PRDM16 APCDD1 BMP4 THBD SERPINB8 DOP1B MAST1 GNE EPN3 PXN ZC3H6 SIGLEC6 NPIPB9 CRIPTO3 PLA2G4A PSAPL1 ZNF395 MACC1 ITGA4 KRT17 BTG1 ADAMTSL5 EFNA3 CALY INA ZC3HAV1L FAIM2 VGLL1 MYLK4 SYNE2 DCLK2 HTRA1 APLNR CHST11 EXPH5 FABP5 MARCHF10 ZIC2 EFCAB5 DMD VGF CNDP1 GLI1 TCIM SLC6A15 HTRA3 DST SGCD SLC30A5 ARAP2 TBX5 GPR143 PDGFB SOX30 IL7R PTPRZ1 RAB39A BTN3A2 TNXB APELA FAM111B SCNN1A ZNF790 SLAIN1 ZNF469 DOCK2 TRABD2A RGS20 CCDC183 ADM2 CALB1 S1PR1 ARHGAP6 TBC1D10C KCNN2 SORCS3 NEDD9 SOX15 KRT9 RBFOX1 CEBPD CLCA2 KDR LHX4 BLACAT1 LOC730098 PLGLB2 CDKN2B ASNS ALOX15B P2RX5 ZNF114 GCK UBASH3B COCH TPPP3 NPPB HIF3A AMBP DTNA FAM161B PLD5 KCNE3 EPB41L5 MYCBPAP VGLL3 ZDHHC23 CPE TMPRSS13 TSNAXIP1 RDH16 NTM NMUR1 SP8 ST3GAL5 MYCL OTX1 CHRDL1 FGF2 CHST8 VWA1 KRTAP2-3 CD72 PLPPR4 TTC9 MET SETMAR SPX ARHGAP18 CALHM5 UGCG GPRC5C RYR3 GRIP2 HS3ST1 CRIPTO SGK2 MMP28 MYEF2 SLC45A2 LGALS1 EHF MT1F CARNS1 PINX1 SMURF2 PROB1 TDO2 NEDD4L PYGM PCDH11X VAV3 POLR3G TOX3 SGPP2 ITGA2 AMHR2 EHBP1L1 ITGA8
Column: 13036_2026_753_MOESM1_ESM.xlsx-Sheet1-geneID

Genes (2262): BLK PTH1R CNTNAP3B FLT3LG UCN2 THSD7A PABPC4L CDKN2B LOC730098 ABCA12 PXK CSRP1 NHS ANKRD24 CCNE2 NDRG3 HOXC10 LRRC32 PLPPR4 CPM TMEM167B SEC24D CROT SOX30 RSPO3 NFIX RIMS4 ANGPT2 PHACTR3 CD200 TOX3 FAM111B ACTN3 CFAP95 AKR1C2 BEND4 CHRNE MAMLD1 CGNL1 PLD5 SH3GL2 ACP3 GATA5 CALD1 BOP1 TLCD3B HOXC6 CPXM2 AADACL3 TNXB PALM2AKAP2 EXTL1 LTBP2 LRRC4C EDARADD SLC43A3 LRRC3B LRRN1 C1R CLDN1 PRRG3 PIK3C2G CRACDL MACIR FLT4 GRIP1 FAM110C POU2F2 FHIP1A PCP4 INSYN2B CTH NUP210 RTN1 ITGA4 SLITRK6 CCDC74B FAM20C PCDHB3 KLHL30 FAM13C MTARC1 MAGEL2 SLC31A1 TIE1 ZNF397 NUAK2 TNFRSF11A USP44 ZMYND10 RTKN2 COL2A1 F2RL1 KCTD1 DENND2D MST1R FILIP1L SLCO4C1 CD4 KCNN3 STEAP2 C1S PHGDH KRTAP5-1 KLRF1 DEPP1 BET1L ABCC6 GBP4 CCL4 DDIT3 CPE GRPR FBP1 CD163L1 IRX4 KRT80 TBC1D8B RASL10A RPS6KL1 TLE6 ABCB6 ERG COL8A2 CEMIP B3GNT3 SOX21 LRRN2 SVEP1 LTB SLC40A1 EFCAB12 EHF SCGB3A2 NLRC4 PCDH11X DCDC2 IFIT1 DKK1 VSNL1 RNF128 CNTN3 BRIP1 ADAMTS4 ANO2 ACAP1 RFPL4A ANKRD18A JPH1 HPCA PRPH2 SULT2B1 LAMB3 CXCL16 OGDHL ATOH8 EPN3 ALDH1B1 NLGN4X SERTAD4 CCDC85A ZNF215 ZNF625 PSD4 IGFN1 SHROOM3 LUZP2 COL24A1 KCNH5 HTRA1 COL16A1 GPR50 APBA1 CAMK4 PLAAT3 MOB3C SLITRK5 SPMIP9 CRYBG1 PHLDA1 CISH POU6F1 DUOX2 CDH6 CDC50B IL3RA APOL2 MYL10 GABRA5 NHERF1 PTGER4 ITGB5 CTSC ATP1A2 CCDC86 LPAR4 EMP2 DEGS2 HUNK RAB20 EPCAM GRM4 BTN3A1 DOP1B SLC11A1 ENHO FGD5 ABLIM3 APBB3 TAC1 DOK4 PPARGC1A SMIM10L2A PDP1 IL6R MYCL FGB BTG1 VGF NRG1 RASL11B EXOC6 FLT1 SLC20A2 LHCGR ILDR1 PTGES AK5 SERPINB8 WNT5B EDNRB POP1 C3orf52 MFAP3L SLC6A1 MFSD6 LAMA2 CKM ZNF630 ZSCAN4 FAIM2 KISS1 LYPD5 SCN4B SLC35F1 PREX1 PRRG4 VSIG10 UBASH3B PDLIM3 ZNF582 PITX1 HAAO CATSPERG TRABD2B OAS1 ST8SIA5 ADAMTSL2 BCL3 KLHL14 SNCA DTWD2 ZYX ANGPTL2 TANC2 RAB4B IVL GPHRB HTR7 NKAIN1 DNAJC22 MYO7A CNIH2 CALHM2 KLHL4 TRIM43 IRF6 KCNN2 STAMBPL1 ZSCAN10 MYO18B GLIPR1L1 NTM SLC18A3 EPHB6 ATP8B3 GFI1 FOXD4L4 KIF26B ERVH48-1 SPRY4 SERPINB9 CXCR5 PRSS53 TRNP1 ARHGAP20 FADS1 SLAMF7 GPR4 COL5A1 SPTBN2 NEFL PTX3 HSPA2 MT1F SCEL APELA TRIM55 GRIP2 SCO2 C13orf42 MATN1 MYO15B TBX20 GBX2 NME1 COL20A1 C17orf107 LAPTM5 TRPC4 PDGFRA CDKN2C DACH1 KLHL23 P2RX5 NCKAP5 GP5 CPNE5 KSR2 KDR PADI2 OR2I1 EPHB1 SAMD3 HTR1D TSNAXIP1 PAX7 FMN1 HAND1 MYRF SPANXB1 UNC13C NETO2 NKX2-5 HGF CD300H MBNL3 ROR1 HRNR PSD2 CCDC198 HEPH CHRNA5 HCN4 HIP1R MYCBPAP CDS1 PPP1R36 F10 LGALS3 HSPA4L CDH1 MYO16 ITGA2B CCM2L FAM184A TMEM35A GALR2 TLR4 STAR GJA5 NPIPB9 TPK1 PCSK4 SLC2A3 KIF25 ADAMTSL1 SH3KBP1 KCNK3 GLI1 RAP2B TET1 HPD ENPP5 SLC9A2 TAF11L12 PHYHIP FBXO24 SPARC BARX2 WNT9A GPM6A KIAA1217 CEBPD TMEM229B TRABD2A TTBK1 PURG CD8A TBX1 NCMAP WNK4 FGFBP2 SLC17A9 RGS20 LAD1 ADAM32 DUSP6 SLCO2A1 WNT10B CCDC9B LYPD1 SEMA7A DBNDD1 HHLA1 GRIN2C ZSCAN16 CRHBP THBD PPP1R1A ATP8A1 NR2F2 GSTA1 SULT1C2 GUCY1A2 CABLES1 SYT1 FOXD3 IGFBPL1 FSHR DTNA SLC4A11 HYPK MAST1 PAX3 FSD1L MARVELD2 PTCHD1 HOXD4 VSIG2 ANXA8 ADGRB1 P2RY6 FUT5 CHSY1 ASB9 FAM78B RPRM FAM50B CSF2RB B4GALNT1 STARD4 KCNH1 CLIC3 GRIA1 CLCA2 P2RY1 ISLR HTRA3 OGFRL1 S100A1 RNF43 SLIT2 LTK INSC RGS13 ZNF718 FAM174B RCAN1 DLX6 EBF1 ADAMTS20 WFDC2 RGS7 ZCCHC18 ALPK1 GOLGA8Q PCK2 CMKLR2 SNAP25 FAS CAMK1G PLA2G7 PPFIA4 LSMEM1 STARD8 SERINC2 C11orf96 ST6GALNAC3 ZNF641 RSPH9 FXN STRA6 SLCO2B1 B3GNT9 SERPINB7 RNF227 PPM1L SLC7A3 ACVRL1 NIPAL4 ANKRD1 CKMT1B HNF4G BSPRY BCL2 LRRC1 BCL2L1 DOK3 PPFIA3 BICDL2 GINS3 STEAP1 CRB2 FOSL1 DOCK10 ITGAX VTN LGALS1 MET TNFRSF9 CADM4 CLDN7 SYT6 GCNT1 MYLK3 IFITM10 C5orf46 GPR141 NOL4 LIMA1 COL3A1 PCDH19 GSTM1 LMO3 ACOT1 ZNF737 FAXC SETMAR TCAP GPR143 FLG2 MCHR1 HOPX TMEM40 NRK DPYSL5 CRLF1 TNF MYH14 CDHR5 PTGDS SLC25A35 CD300E VASH2 RBM38 ZBTB7C DUOXA2 NTS MYPN POU5F1B CHST8 IGFL4 ABCD2 CHDH IGSF9 KLRD1 CCDC88C SCD5 MYO7B REEP1 PADI1 GLRB SLC4A8 ALOX15B TRIM49C LSR CPA1 GJD3 PCED1B CLDN19 DTX3 CACNG6 RDH16 RASGRF1 SH2D5 S1PR1 EYA4 PAN2 WNT7A CYP26A1 FMN2 TMEM272 COL17A1 RGL3 PLEKHG1 SGK2 TNFRSF8 DRD4 WDR17 TTC39A NOTCH2NLB LMAN1 VGLL3 COL8A1 TRIM7 SOX2 OTX1 RSPO2 PSG4 SYVN1 ITGB6 SYNGR3 FOXL2NB TOX BCAN CRYBG2 CAMKV AQP3 SEMA4A CGN TSLP H3Y1 ENOX1 TMEFF1 ITGA8 TMEM88 GAP43 ADM2 NBL1 MATN3 FRY TMPRSS6 ANGPTL7 RHAG ZMAT4 CD72 GRIA4 CASZ1 CLCF1 CITED4 POLR3G PLK2 GPC4 NOD1 DNAH5 SLC5A9 GRM8 GALNT17 STC2 NEFM ZNF493 CCDC81 ZNF175 LGALS9 NKX3-2 INSM1 NELL2 CCSER1 ICOSLG KDF1 TMEM200B ID2 MCTP1 CFAP58 ERBB4 NPC1L1 DAPK2 C20orf144 MGARP IL17RD FRMPD3 HIF3A PACSIN1 PAMR1 GPRIN2 CYP51A1 INAFM1 LOC114841035 SLN RAB3C AMN APLNR ABTB3 FLG ACRBP PLCXD3 TRIM49D1 ZIC5 KIRREL3 IRX3 ALOX5AP ENPP2 AQP1 DNHD1 TAC3 VWF PDE4A NRIP3 LFNG MMP1 STYK1 NNAT ABO SERAC1 ADARB2 MRAP2 CCDC74A ADGRA2 ZNF395 CAPN3 NLRP12 F2RL2 TMEM225B APOBEC3G NTN5 COL21A1 EFNA5 SCG2 DYNLT5 TMEM45A RIPOR3 OTUD7A WNT11 MCOLN3 GCK SLC30A2 PIWIL4 ARHGAP27 TMEM139 FOXF2 P4HA2 SNAI2 ZNF345 ERICH5 RGS4 KRTAP2-3 SCNN1A ZFHX2 TIMP4 CPNE4 NEK10 LRAT MBOAT1 SOX6 RBP5 GSX2 VOPP1 SLC1A6 ARL17B SERPINB1 AUTS2 OPLAH LMX1B KCNS1 TLR6 C1QTNF1 IGFBP4 MAP7 APOBR SYNPO LHX1 ACACB MUC4 LDHD PIWIL2 GPNMB ASCL1 EYA1 ERVMER34-1 HECW2 B3GAT1 CNKSR2 DCX PDPN SNCB TGFA PRX IGDCC4 SLC28A3 SLC45A2 RNF157 GPAT3 CRELD1 OSR1 PNMA2 ART4 SMIM38 ZFP57 TACSTD2 DKK2 P3H4 XKR7 CST1 SHH MUC12 NTN4 EMX2 SLC25A53 SYK OPRL1 LAMP5 CNTN2 ST6GAL2 FGA ULBP1 FRZB SVIL RERG SLC22A5 OSR2 RNF112 SCD CST5 IL31RA RAB37 CCDC184 CAMSAP3 MYLK4 KRT81 MYL4 TSGA10 NDNF CALCR CEACAM21 KLF15 SYT14 ADAMTS14 PRKCH NDUFV2 KAZALD1 SMPDL3B POLR1F CCDC60 DHDH VSTM1 IL1R1 E2F7 HSPB6 UBA7 PLA2G4F BCO2 CCNJL ADORA1 KIT KLHDC7B MEOX1 ST6GALNAC2 SLC24A4 PLAAT5 VGLL1 IL7R P4HA1 SPRY3 ZIC3 FAAH2 C5AR1 MFAP4 PIK3AP1 HES2 CPED1 RUNX1 DAB2 RRS1 NDRG2 TENM2 C1orf210 SH3TC2 GNE PPARA EPPK1 NCAM2 AFAP1L1 EMP1 TRIM49 ST14 PRSS12 ZC3H6 C1orf94 ADAMTS2 ITGA9 KCNAB3 HOXB7 MYOCD RTP1 LRRC8B FKBP1A S100A9 A2M PAWR CYRIA POPDC3 ASIC4 SCG3 ALOXE3 IRS4 PLXNC1 ESM1 EPHX4 SMTNL2 ACKR1 SCHIP1 CYP7B1 PZP CLIC5 SLC67A1 COXFA4L2 SIGLEC6 CCDC183 ZNF112 AOX1 BNC2 SHISAL1 CALHM5 AMER2 ITPR3 CPT1B SLC35F3 ENTPD2 DDIT4L GFRA3 AP3B2 CHST5 CRISPLD2 ADCYAP1R1 CRB3 AKAP1 AMHR2 SGPP2 RHOJ KLF4 CYGB UNC5D DCC LRFN1 ADORA2A CARMIL3 STC1 RYR1 PPP1R3C ZNF790 RIPPLY3 COBLL1 CCDC9 NALCN C20orf202 XDH THSD4 GRIN2B PROB1 SEMA6A GLB1L3 HMOX1 PREX2 MEF2C GRHL3 RNF175 GPR160 APLN CLCN6 GLIS3 ZNF879 SLC34A2 RALYL CNDP1 MCOLN2 LTBP4 ENG RHCE CDH4 LYPD6B ANO7 STOX2 FMOD PDE1C MATN2 MTCL3 TCF15 L3MBTL4 LIN28A SOX15 UBAP1L CIMAP1B PCOLCE STON2 CATSPER2 PHF24 ZC3HAV1L SLC6A15 RXFP1 TGFBR3 KCNJ2 ARHGEF19 TFCP2L1 ZCCHC24 ADCY1 ARHGAP18 TM6SF1 SLC23A2 ADAM12 NPBWR1 MYL3 FOXC2 RASSF2 UNC5B TRPV3 HR UAP1L1 TMEM131L COL5A2 DDX60 FGF2 ACKR3 MREG ZNF844 PKDCC SYT10 EDN1 ISM1 ID4 PIK3CD SLC37A2 PEX5L TM4SF18 APOL3 UTP14A TUBA4A LMTK3 KCNJ6 THBS1 NKX1-2 ANG GNA14 NPIPB6 TRHDE PRSS22 ZBED6 ZFHX4 NGFR RGS1 GHR ABCB4 ST3GAL5 FAM20A SLC39A2 TAS2R20 CDO1 CPZ GSDMB SETDB2 GABRA3 CLDN11 GDPD3 B3GNT7 FA2H ERBB3 EFCAB5 ADCY9 SYBU C1orf115 F13A1 GSAP SAMD10 CACNA1I DCLK1 ARFGEF3 CACNA1F SYTL2 CCN2 CCDC160 NRTN GALR1 PROM2 NBEA TTR PLS1 WIPF3 ELAC1 PPP1R1C TERT ZIC2 POLR1G WSCD1 GARIN1A MST1 AQP11 KLHL31 HS3ST3B1 TMEM170B ZNF365 CYP4F3 MMP24 L1TD1 PPP1R14C FAM167B CLCNKA OCLN GRAMD2B GLIPR1 XRCC2 ELMO1 LAT2 ZNF114 GLDC IL1RAPL1 KCNF1 TFAP2B WNT2 TPPP3 CRPPA ARG2 ASRGL1 IL6ST GATA6 DENND1C STIMATE-MUSTN1 HOXB8 UPK1B TMOD4 TGFBR1 PENK ODC1 SDC1 GPR27 LIMCH1 DENND1A NRXN3 ARAP2 EYA2 EHBP1L1 MT2A KCNG3 TAGLN3 SEPTIN5 RNASEL CXCL1 TMEM217 OVOL1 CLXN OVCH2 TBXA2R PGAP4 SBSN SFRP2 NKPD1 MEX3A PCDH10 SFN SLC8A1 RYR3 KIZ FGF13 PLP1 MARCHF10 VCAM1 IRX1 ATP8B1 ZNF195 LRP11 ATCAY HBEGF GABRB3 DMD CCKBR AKAP19 PMEL ENKUR TEX52 CH25H ADAMTSL3 ALDH6A1 SOD3 FAM163B TRIM58 CYP4F2 CLDN10 LRP2BP MAGED4 TSHZ1 FOXL1 S100A16 ATP7B GPX3 IFITM1 DRP2 HSPA1A ACTA1 H3Y2 ZNF467 FLOT1 SORCS3 STRC SYNDIG1 MICALL1 AMBP HSPA5 PANX2 PRR15 MAEL ADRB2 PINX1 CNTN5 ADAM33 ADGRG1 MPZL2 OBP2B ARL4D ADCY8 WDR4 CHML ARK2C RIPOR2 RNF32 LCP1 RUBCNL CYP27C1 OCIAD2 DAPP1 SBSPON GALR3 DOCK8 MMP10 OTULINL CST6 IL4R TCEA3 NKX2-3 PRELP IGSF9B SNTG2 ST8SIA6 NES DOCK3 ATP1B1 SAXO4 SEMA6D VAT1L USP54 COLEC12 EPHA7 UVSSA ITIH2 BBOF1 MSC GPRC5C SLC25A21 LHX5 ASIC3 NABP1 PRSS35 SNX25 NFIB MYEF2 MIMS2 MECOM TOX2 KCNK10 THY1 SCN9A CYP2C8 SPHK1 EFHC2 ITGA2 MPV17L MYH7B KCNS2 ZNF793 C6orf15 ADD2 FOXC1 PSD PIERCE2 ARHGDIB MUC19 GABBR2 FGFR3 CDHR1 MORC4 TBC1D26 NEXN ARHGEF28 CD101 NEURL1 RNF182 FERMT1 PPP1R9A TMEM31 GPR180 ACSS1 CFAP57 PODXL2 FAT3 CYB5R2 NPPB TCHH GJD2 CELF2 B4GALNT2 ADAMTS16 ZDHHC22 IGFBP5 ODAPH ACTL10 G0S2 CMYA5 TAPBPL EPB41L4B APOBEC3D PRR16 LHX6 LOC102724560 PLEKHA7 PIEZO2 SNX31 SP5 SMURF2 DAB1 ALDH3B1 CHGB FGFR2 FILIP1 TMEM151A HAS3 IL10RA SH3GL3 SLC6A9 FRRS1L RPP25 TRIB2 TMEM200C PSG5 CIDEA STX11 KHDRBS3 SBK1 PDGFRB PIK3R3 NOX3 PRKAA2 IL15RA GRIK5 DOC2A ME3 OXTR TCEAL5 ZMYND15 HS3ST1 SLC2A12 MAL2 EVA1A KLF9 SPOCD1 TNFSF15 PTN KIAA1549L TMEM132B DNAAF4 HSF4 NPAS4 CCDC63 SCIN KANK3 SP8 CLDND2 MATK MASP1 VAV3 FABP5 NFASC FAM124A EXOC3L2 NRCAM DSCAML1 FRMD4A HOXB3 NRGN ST6GALNAC5 PKD1L2 ACOT11 PTPRH FAM222A LMCD1 AK7 PRDM8 CFB SFRP1 GNG3 NCEH1 FRMD3 SPX CHI3L1 CFAP69 TRIM43B STAC TDO2 AOC3 ABCA3 SELPLG CA8 GUCY1B1 IL12A P2RX6 B3GALT1 SPON1 FAM167A TNS4 GAD1 GP6 VWDE FXYD6 PRDM1 ZNF165 KCNK2 SYNPO2 EOMES OTOGL REXO5 SEMA5A SYT7 TENT5C DNAH2 PLXDC2 FOXI3 ESAM TCIM CAMK2A PARM1 DCN ZNF780B KCNE1 MCM10 SEPTIN4 ZNF37A POFUT2 COXFA4L3 MSMO1 SLC2A14 HLA-DPB1 LPCAT2 AP1S2 PDGFD TINAGL1 KCTD16 PRODH ASPHD2 KLRG2 FREM1 DPY19L2 HECW1 LRRC4 SCN5A TMEM233 HOXB2 CYFIP2 PRKCA ALOX15 NEGR1 TMEM100 ST8SIA4 TRIM64B COL6A3 TM4SF1 ARHGAP31 KANK1 SLAIN1 ITPR1 KRT7 IL6 ZFPM2 MAPK4 CBFA2T3 KCNE3 MYO15A GABRG3 ALDH1A3 TYMP GJB2 OTX2 DPP4 HOXC8 SGCD RBM24 MPP7 SCN2A HHIP NRG3 DBH FSTL5 PTGS1 MCEE NTNG1 PLEK2 EPHA1 BRINP1 MGAT5B FHDC1 SERPINE1 SYNE2 PLIN1 PLA2G2F ABCA13 KCNQ2 PRDM6 INAVA PER3 LAMC2 DBP SGK1 FAM221A VWCE TBX3 FBXO4 SHC3 RCN3 CCDC194 LRCH2 LPAR6 MAB21L4 RAB15 GIPR PHF1 DPYD KDM4E ARHGAP6 PCDHA13 PAX6 HNMT SOWAHB PTHLH RCAN2 LINGO2 WNT10A PCNX2 CDK20 SCN3B BDKRB1 FRMD1 RASSF10 ACER2 PRDM14 RIC3 AVPR1A NECTIN4 BLACAT1 APCDD1 TBX15 MEGF10 MYLK SAMD11 NCALD CUX2 IL1A BACH2 RASGRP3 CCDC110 SECTM1 TMEM269 TBX6 SCNN1D ATP2C2 CLDN4 CYS1 STXBP6 SLITRK2 AGER TJP3 DUSP5 PCDH9 DSCAM CARNS1 ITGB8 TNFRSF11B SOX7 PITPNC1 TFEC NANOG ADGRF5 ZNF135 MARS2 LRRN3 DSG3 PRSS27 CHRD FCMR RASAL1 AGBL1 ZDHHC23 MAB21L2 NEU4 NPNT PAQR4 BMP4 ADAMTSL5 HOXC5 AIF1L GDF2 TSPAN11 MYBPH ARTN SLC45A1 NOX4 CACNG4 SLC27A3 SOX14 SOX9 MARVELD3 COPZ2 CSMD3 UGT8 PHETA2 NETO1 SHISA9 DST STYXL2 IFNLR1 DRAXIN ADAMTS9 CCDC80 CHAC2 SIX3 PIK3CG SLC52A1 CLMB SPP1 MPZL3 COL1A1 CNTNAP3 PHOSPHO1 UCN NFE2L3 INPP4B NME5 ANO1 IGSF10 FHL2 CENPVL3 DNAJB9 DPYSL4 PRUNE2 GPM6B PCDHB7 GAS1 SCARF1 RTN4RL1 TSPAN8 PROX1 STK33 NMU CREB3L1 ESYT3 SLC44A3 FOXP1 BORCS7 ASPNAT CNTNAP2 SLC27A6 PYGM SNTB1 ARRDC4 PTPRR EFNA3 IQGAP2 PTPN3 KLF2 MINDY4 KCNN4 INA SLC25A42 GRID2 CDCP1 CDHR3 ERFL KCNQ3 RAB9B TIAM1 AJM1 KLHL3 HS3ST2 RIPK4 PNMA5 ACOXL LPL TRANK1 CA3 IL13RA2 BMP7 TMSB15B HDAC9 IFFO2 PTK2B NEDD4L DLX1 PIP5K1B RFLNB FKBP1C DMRTA1 NMRK2 MMP17 KLF7 PAK3 RHOV IL4I1 RCBTB2 TUNAR ANPEP TBX4 FZD5 MAP4K1 IQSEC3 BNIPL RYR2 GAS7 PDE6B ZNF66 ANKRD63 PRKAR2B ENC1 LDLR BTNL9 HOMER2 CAV1 STON1 GPRIN1 GCH1 APCDD1L TMEM63C KIF5C STAP2 CCDC148 SLC16A6 MUC16 DYSF GNAZ SPRY2 STAG3 STEAP3 LIPH CORO2B SH2D3C MEST MAMDC2 SCT CACNA2D3 SFTPD EDNRA AARS1 PKHD1 TLCD2 MAMSTR KIAA1755 KIF1A LAMA4 RASSF9 CEACAM1 NTN1 NKD2 REM2 RGMA UNC5CL BMPR1B MACC1 TRIM54 DOCK2 NPTXR ELF3 DDR2 EPB41L3 RASEF CELF5 VEPH1 MAGEA4 ATF7IP2 VSIG10L NR5A2 PXDNL GALNT6 SUSD3 IGIP VCAN CA2 FRMD5 FSTL3 DLK1 ACTG2 SPNS2 RUNDC3A RASGEF1B ITGB4 GPR153 CDH20 GALNT12 NPM2 ASPG NXPH2 AP1M2 GPR20 SLC30A5 MAP2 MAP3K5 GDPD2 RBP7 CTPS1 MANEAL NFE2 HMGCS1 EPB41L5 IGSF6 INSIG1 ERC2 QNG1 PDZD4 REPS2 TMEM108 SLC16A10 TRPC6 STAT2 PTGER2 CCL3 IGF2 FBXO41 ZNF235 SPON2 VWA3A C1orf116 DOCK4 CORO1A GSTT2B ASB2 PLXNA4 METTL25B ALDH1L2 TMPRSS13 PTAFR HOXA6 OLR1 PDGFC RGN IL24 MC5R COX6B2 ANKEF1 EXPH5 KCNJ15 PTPRZ1 HOXB5 TSPOAP1 CGB7 TRPM2 CYP1A1 ELOVL7 DNAAF19 TAF11L11 FGF12 MAP7D2 SOX10 ITGA7 NPFFR2 MVD CDKN1C SQLE PLAUR PLA2G4A GOLGA2 FHOD3 BICC1 RAB39A C16orf54 SPAG4 LHX4 MYEOV TMPRSS11E MMP28 DCLK2 CALY NRIP1 COBL LCN1 PRRT2 SLC12A8 HOXC9 MYCT1 TNFRSF10D GRHL2 PRR9 COL15A1 HBZ AMPH CNR1 MBP ESRP1 MAP1LC3C ZNF789 NUCB1 AKR1B10 CCDC33 ADAMTS15 PCDH1 SEPTIN3 ILDR2 TFPI2 PPP4R4 ROBO4 TSPAN7 PGBD5 PPP1R16B YIPF2 IFIT2 CRIPTO3 SEMA4D ALOX5 ZMAT1 UFL1 RAB42 CTNNA2 SEMA3B RCL1 PYCR1 S1PR5 GRID1 CXCL14 CLEC1B KRT15 SLC2A10 AKR1C1 GREM2 NT5E MYOM3 PRDM16 NAV3 TMPRSS2 GALNT15 AKR1B15 RIPK3 CPVL NTN3 ALDOC EMILIN3 GRHL1 TMEM130 ADCY2 PLEKHB1 SH3BGRL2 EMB IER3 EGFL6 GALNT3 TSPAN15 MYO5C SYNE3 LUM FBXO32 KRT17 FGF1 TFAP2C CLIC6 GGT1 GRIN2A PDE4DIP MPP4 PARD6B FADS2 FAM161B MMP9 MAGEH1 GPR19 MYLIP GSTT2 H4C8 ENTPD3 PDGFB HSD11B1 LCNL1 TMEFF2 GRB14 TRIM67 PPFIBP2 GREP1 RHOB BDKRB2 TTC9 MARCHF4 TVP23C-CDRT4 C6orf141 SEMA4C ECM2 SCRG1 HDAC4 PLGLB2 PPIP5K1 NAALAD2 SQOR PALM3 MCUB IQCN PGCKA1 PPIC OBP2A NME8 PXN IKZF1 HOXC4 TCF21 PROKR2 LRIG3 ANK1 CXCL5 SPRY1 ARHGAP26 UGCG C1QTNF12 GNG2 SLC10A7 AMOT CXCR4 ITPRID1 GCSAM GRB7 STON1-GTF2A1L ASB15 NECAB1 PRIM1 KRT9 NOVA2 TFAP2A CHRDL1 SAMD14 PMEPA1 HOXB4 SLC22A17 ODAD2 SNORC CCNB3 SMAD6 CDH5 BMAL1 GPC3 INPP5F ANKRD37 LIFR WFDC1 CNTN1 HERPUD1 PTPRK VARS2 GATA3 GARIN1B TNNT2 RAB25 TNFRSF10C CLEC2B CCDC88B MYO5B PMAIP1 AHR ETS1 FGF19 HLA-G CUL7 SVIP TUBE1 BTN3A2 OPCML GATM SUSD2 EPOR RAP1GAP2 CLEC12A MINAR1 HEY2 EGFLAM APOC1 ADAMTS5 FGF10 CLDN6 ASNS TBX5 SLC6A20 ARHGAP8 CNTNAP3C ABHD12B TMEM156 PTPRB TMEM141 HRK PLPP4 B3GALT4 PPME1 SLFNL1 ZNF469 SPSB4 GGT5 VSTM2L TMEM178B BAMBI TEX9 NANOGP8 GPR78 GAL3ST2 PAPLN GJB3 IRX2 POU5F1 HID1 ADGRV1 ARHGEF25 FAM131B ZBED2 RLN2 CD274 CTSL PRRT1 ANKRD29 LIN7B GUCY2D LRATD1 PDCD1LG2 SYT9 MGAT3 GBP2 F3 VIPR1 RIMBP3 RUNX3 XIRP1 TNNT1 KLHL33 GPR137B APBA2 LRRC8A TEX15 NALF2 SOX3 NID2 SOX5 SERPINH1 PSAPL1 TSPAN1 MXRA5 SACK1F GUCY1A1 RIN3 AGPAT4 ZNF367 TSSK6 ADCY4 UBE2D4 PLCXD2 IFNL4 DNALI1 RBFOX1 TF MCAM TEK WNK2 CLDN9 GPR87 FBLN2 PNMA8C VWA1 COCH SYT16 ANKFN1 ZNF33B SH3TC1 PITX2 CXCL11 BCHE ENPP4 INMT F7 SLC4A4 RFPL4B APOBEC3F PRKCQ HPGD CREB5 SLC27A2 CALB1 ABRACL KDELR3 MAP3K15 DGKI LTBR IL17REL DLX2 ISL1 ACTBL2 FUT3 SP140 DHCR7 DRD2 NR2F1 KITLG INHBE SLC5A7 DHFR GDAP1 NPY2R NEDD9 RAB6B EBF4 RFLNA ARHGEF37 PDZD2 F2R SLC16A9 KCND3 HCRTR1 EXO1 TXK TRIM9 ALPL LNX1 ARVCF ESRP2 ADGRL4 DPPA4 HM13 FAM24B ZNF385B SYNPR ITGB3 FAR2 LST1 RNF144B TRPV2 SBK2 LMTK1 HAPLN2 SUGCT VRTN TRDMT1 NMUR1 WNT9B TTC29 SPMIP5 DCST2 EBP KIF26A CLCNKB SPAG1 SLC50A1 TBC1D10C YPEL1 PLEKHG7 RIMS2 FAM178B DRD1 CRABP1 THRB EPOP TSPAN2 MOB3B FBLIM1 FABP4 CYP2E1 KCTD12 PLAU LGALS3BP CDKN1B HAND2 CHST11
Column: 13036_2026_753_MOESM1_ESM.xlsx-Sheet1-gene_name

Paper: PMC13776527
